Paper: PMC11492505 (part 1 of 2)
Gene lists read by software from the paper's tables and supplementary files (Rummagene). Names were converted to human gene symbols, whatever the organism studied; row order is not kept.

Column: 40478_2024_1871_MOESM4_ESM.xlsx-Table_S3-gene
Genes (837): ABCA1 ABCD2 ABCG1 ABHD3 ACER2 ACER3 ACSL1 ACTB ACTG1 ACTR3C ADGRB3 ADGRE2 ADGRG6 ADIRF AFF3 AGPAT4 AHSA1 AIDA ALDOA ALG1L2 AMDHD2 AMER2 ANAPC16 ANK2 ANK3 ANKAR ANKDD1B ANKMY2 ANKRD22 AP3D1 AP5M1 APBB2 APCDD1 APLP1 APOC1 APOE APP ARAP3 ARG2 ARHGAP20 ARHGAP23 ARHGAP5 ARHGEF17 ARHGEF26 ARID5B ARL17B ASTN1 ASTN2 ATF3 ATF4 ATP1B1 ATP1B3 ATP2B2 ATP2B4 ATP2C1 ATP5ME ATP6V0E2 ATP6V1F ATPSCKMT B2M B3GLCT B3GNT2 B4GAT1 BACE2 BACH1 BAG2 BAG3 BANP BASP1 BAZ2A BCL2A1 BCL6 BCO2 BEX1 BID BMP2K BMP7 BNIP3 BRD3 BRINP2 BTBD19 BTD BTG2 BTG3 C10orf90 C12orf75 C17orf67 C1QB C1QC C1orf162 C5AR1 CACNB2 CACYBP CADM1 CADM2 CALCR CALM1 CALM3 CAMK2A CAMK2B CAP2 CAPG CAPN2 CASP1 CASP4 CASP5 CASP7 CCDC117 CCDC194 CCDC81 CCDC92 CCL3 CCT3 CCT4 CCT5 CD14 CD163 CD200R1 CD302 CD40 CD69 CD83 CD9 CD93 CDH20 CDH26 CDHR3 CDKN1A CEACAM21 CEBPA CEBPB CEP76 CERS6 CFAP161 CGAS CHN1 CHORDC1 CHRNA5 CHST11 CHSY1 CHTF18 CKB CLCN7 CLIC2 CLIP2 CLK1 CLMN CLU CMTM3 CMTR2 COCH COX5B COXFA4 CPAMD8 CPE CPED1 CPVL CRB1 CREG2 CREM CRIM1 CRYZ CSMD1 CTR9 CTSA CTSB CWF19L2 CXCL16 CXCR4 CYBC1 CYP39A1 CYSLTR1 DCAF6 DDX3Y DEDD2 DENND2A DENND3 DGKB DGKD DGKE DHRS9 DKK3 DNAJA1 DNAJA4 DNAJB1 DNAJB4 DNAJB6 DNM1 DNM3 DNTTIP2 DOK2 DONSON DOP1B DPF3 DPP7 DPYD DPYS DSEL DUSP1 DUSP10 EDF1 EDIL3 EEF1B2 EEPD1 EFCAB7 EFHD1 EFHD2 ELAVL4 ELL2 ELOVL5 ENC1 ENO2 ENO4 ENOX1 ENTPD6 EPHA6 ERBB4 ERC2 ESRRG ETV6 EVI2A FAM13C FAM156A FAM20A FAM89A FAU FBN2 FBXL14 FBXL7 FCGBP FCGR1A FCGR2A FCGR3A FEM1C FERMT2 FGFR1 FGFR2 FGL1 FHAD1 FIGN FKBP2 FKBP4 FKBP8 FLT1 FLVCR2 FMNL2 FOS FOXP2 FPR1 FPR3 FTH1 FTL FXR1 FYB1 FYN GAA GAB2 GABRA1 GALM GALNT13 GAPDH GAS7 GATM GGA1 GIPC2 GIT1 GK GKAP1 GLDN GLIPR2 GLT1D1 GLUL GNA13 GNA15 GNAL GNAS GOT1 GPBP1 GPHRA GPHRB GPM6B GPNMB GPR173 GPR183 GPR75-ASB3 GPR88 GPRC5B GPX4 GRAMD4 GRB2 GRIA2 GRID1 GRID2 GRINA GTF3C3 GUCY1A1 GUK1 H2AC6 H2BC18 H2BC21 H2BC5 HAMP HCST HDX HEBP2 HEPN1 HHIP HIBCH HIF1A HIKESHI HIVEP1 HLA-DRB5 HLA-E HNRNPA1 HNRNPH2 HNRNPU HPGDS HRH1 HS3ST1 HS3ST5 HSP90AA1 HSP90AB1 HSPA1A HSPA1B HSPA1L HSPA4 HSPA4L HSPA5 HSPA6 HSPA8 HSPA9 HSPB1 HSPD1 HSPE1 HSPE1-MOB4 HSPH1 ID2 IDS IER5 IFI44L IFNLR1 IGF2R IKBKE IKZF2 IL12RB2 IL1RAPL1 IL21R IL4R IMPACT INSIG1 INSYN2A IQSEC1 IRF2BPL IRF7 ITGA9 ITGAL ITGB3BP JAK3 JAKMIP2 JUN JUNB JUND KANK1 KANSL1L KATNAL2 KCND2 KCNH8 KCNIP1 KCNIP4 KCNJ2 KCTD8 KDM5A KIAA1586 KIAA1755 KIAA1958 KIF1A KIF5A KIF6 KLF12 KLF3 KLHDC3 KLHL2 KLHL25 KLHL28 KLHL6 LCP1 LDHA LENG8 LGALS1 LGALS9 LGMN LIFR LIG3 LIMD1 LIMK2 LITAF LMO1 LPL LRIF1 LRIG1 LRP1B LRP4 LRP8 LRRC4C LRRN1 LSAMP LST1 LYN LYVE1 MAFB MAGI2 MAL MAMDC2 MAP1A MAP1B MAP2 MAP3K8 MAP7 MAPRE3 MARCO MBD3 MBNL2 MBOAT2 MBOAT7 MCL1 MCTP2 MCU MED12L MEGF10 MEP1B METTL21A MFAP3L MGAT1 MGLL MIB1 MICOS10-NBL1 MICOS13 MIDN MKNK2 MLKL MLLT1 MLLT11 MLLT3 MLXIPL MMRN1 MOB4 MOCOS MORC1 MORC4 MRC1 MRO MRPL18 MRPL39 MRPS6 MS4A14 MS4A6A MSL3 MSN MSR1 MT-ATP8 MT-ND4L MT2A MT3 MTFR1 MTHFD2L MX2 MYO1E NAA16 NACA NALF1 NAMPT NCAM2 NCS1 NDRG4 NDUFA1 NDUFC2 NDUFV1 NEDD9 NEFL NEFM NEK10 NFAM1 NFAT5 NFE2L1 NFKBIA NFKBID NFKBIE NIBAN1 NKAIN2 NKRF NLGN1 NLGN4Y NLN NLRC5 NLRP1 NLRP4 NOL4 NOL4L NOS1AP NPAS3 NPL NPTXR NR4A2 NR4A3 NRGN NRXN1 NRXN3 NUDC NUDT9 NUP160 OFD1 OLFM1 OLFM2 OLR1 OTULIN P2RY13 P4HA1 P4HA2 PABPN1 PADI2 PALM2AKAP2 PAPOLA PARP12 PARP9 PARVG PAX8 PCDH10 PCDH9 PCP4 PCYOX1 PDE4A PDK4 PER1 PFDN5 PFKFB3 PFN1 PGAP1 PGBD5 PGRMC1 PGS1 PHACTR3 PHLPP1 PHPT1 PHTF1 PHYHIP PID1 PIEZO2 PIGH PIM1 PKDCC PLA2G7 PLAC8 PLBD2 PLCB1 PLCD1 PLCXD3 PLEKHH1 PLEKHH2 PLK3 PLOD1 PLP1 PLSCR1 PLXNC1 PLXND1 PMAIP1 PNLDC1 POFUT3 POLB POMP PPA1 PPARG PPID PPP1R14C PPP1R15A PPP1R15B PPP1R1B PPP1R9A PPP2CB PPP2R2B PRDM1 PRDX5 PREX2 PRKD1 PRKD2 PRNP PROX1 PRRG4 PSMA4 PTGES3 PTMA PTP4A1 PTPN1 PTPN2 PTPRD PTPRG PTPRN PYGL RAB20 RAB39A RAB3A RAB3IP RAB6B RAB7B RANBP3 RANGAP1 RBAK-RBAKDN RBFOX1 RFLNB RFTN2 RGS1 RGS16 RGS3 RGS4 RGS6 RHOG RILPL1 RIPK2 RNF149 RNF43 RNPEPL1 ROBO2 ROR1 RPL12 RPL13 RPL14 RPL18 RPL18A RPL21 RPL23 RPL23A RPL27 RPL27A RPL28 RPL29 RPL31 RPL36 RPL36AL RPL8 RPL9 RPLP1 RPLP2 RPS11 RPS12 RPS15 RPS2 RPS20 RPS24 RPS25 RPS27 RPS3A RPS4X RPS6 RPS7 RTL8C RUNX1 S100A13 S100Z SAMTOR SAT1 SAT2 SATB1 SCAMP5 SCARA3 SCG2 SCG5 SCIN SDC2 SEPSECS SERF2 SERPINE1 SERPINH1 SESN3 SFMBT1 SGK1 SH3BGRL3 SH3BP2 SH3PXD2B SH3RF3 SH3TC1 SH3TC2 SHROOM2 SIDT2 SIGLEC9 SKIC8 SLC11A1 SLC13A3 SLC16A10 SLC17A7 SLC25A19 SLC25A29 SLC25A6 SLC2A3 SLC2A5 SLC36A1 SLC39A12 SLC7A5 SLCO1A2 SLCO1C1 SMARCA1 SMIM35 SNAP23 SNAP25 SNCA SNCG SNX3 SOD2 SORBS1 SORBS3 SORCS2 SPATA22 SPATA6 SPATS2L SPECC1 SPINDOC SPOCK3 SPON1 SPP1 SPR SPTLC2 SRGN SRI SRSF12 SSH2 ST13 ST14 ST18 ST7 STAB1 STAG3 STARD13 STIP1 STK33 STMN1 STMN3 SUGT1 SULT1C2 SULT4A1 SYCP2L SYN1 SYT1 SYT6 TAGLN3 TALDO1 TARS1 TBC1D14 TBC1D20 TBC1D8 TCEAL9 TCP1 TCTN1 TENM2 TENM3 TENT5A TGFA TGFBR1 THEMIS2 THRB THY1 THYN1 TLE5 TLR10 TLR2 TMA7 TMBIM1 TMEM132C TMEM163 TMEM243 TMEM59L TMEM79 TMSB10 TMSB4X TNFAIP3 TNFRSF1B TNFSF10 TNIK TPI1 TPM4 TPRG1 TRAF2 TRAF6 TRIM2 TRIM26 TSHZ1 TSNARE1 TTN TTYH3 TUBB2A TUBB2B TWIST2 UBE2A UBE2J1 UBE2O UBQLN1 UBXN2B UCHL1 UCP2 UGCG UNC5C UQCR10 UQCRB UQCRH USPL1 UTP23 VAV3 VIM VMP1 VSIG4 VSNL1 WAS WASF1 WIPF3 WIPI1 WLS WNT5A WNT5B WSB2 XPO7 XRRA1 YAE1 YARS1 ZBTB16 ZC3HAV1 ZFAND2A ZFHX2 ZFHX4 ZFP36 ZFP36L1 ZIC1 ZMIZ2 ZNF124 ZNF263 ZNF274 ZNF331 ZNF521 ZNF703 ZNF804A ZNF83

Column: 40478_2024_1871_MOESM4_ESM.xlsx-Table_S4-gene
Genes (1288): ABCA2 ABCB8 ABCC4 ABHD12B ABHD2 ABHD3 ABI1 ABLIM1 ABLIM2 ACP7 ACSS3 ACTB ACTN1 ACTR3C ADA ADAMTS12 ADAMTS17 ADAMTS18 ADAMTS2 ADAMTS4 ADCK2 ADGRB2 ADIRF ADISSP ADPRHL1 ADRA1A ADRM1 AFAP1L2 AGAP2 AGMO AIP ALG9 AMDHD2 ANKDD1B ANKHD1 ANKRD18A ANKRD31 ANKRD34B ANKRD37 ANKRD55 ANKRD7 ANO3 ANO6 ANTXR1 ANTXR2 AP2S1 APC2 APLP1 APOC1 APOE AQP4 ARHGAP42 ARHGDIG ARHGEF2 ARHGEF26 ARHGEF3 ARL17B ARL6IP4 ARRDC2 ARSI ART3 ASPA ASPHD2 ASPN ASPNAT ASTN1 ATCAY ATP13A1 ATP1B2 ATP2B2 ATP2C2 ATP5F1D ATP5IF1 ATRNL1 ATXN7L3 AVEN B3GAT2 BACE2 BAG3 BAIAP2 BAIAP2L2 BASP1 BBLN BCAN BCAT1 BCHE BCL11B BCL2 BEX1 BEX5 BGN BHLHE40 BICDL1 BIN1 BLM BMPER BRINP3 BSCL2 BSG C10orf67 C11orf96 C12orf57 C12orf75 C13orf46 C16orf95 C17orf100 C18orf54 C1QB C1orf198 C21orf58 C2CD2 C2orf69 C6orf118 C8orf33 C8orf34 C9orf153 CA10 CA11 CA12 CA8 CABCOCO1 CABLES1 CACFD1 CACNA1B CACNA1D CACNA2D3 CACNB2 CACNG2 CACNG4 CACNG8 CACYBP CADM3 CALB1 CALCRL CALM3 CALY CAMK1D CAMK2A CAMK2B CAMK4 CAMKK1 CAMKV CAP2 CAPN9 CARNS1 CASP7 CASS4 CAV1 CAV2 CC2D2B CCDC117 CCDC124 CCDC158 CCDC160 CCDC196 CCDC200 CCDC50 CCDC62 CCDC85B CCDC85C CCND1 CCT4 CD63 CD74 CD81 CD96 CDH10 CDH12 CDH18 CDH19 CDH8 CDK10 CDK5 CDK5R2 CDK5RAP3 CDKN2C CDNF CDO1 CELF2 CELF3 CELF4 CELF5 CEMIP CEND1 CENPX CEP126 CEP170B CERCAM CERS6 CFAP161 CFAP53 CGAS CGN CHCHD10 CHDH CHGB CHL1 CHORDC1 CHPT1 CHRM1 CHRM3 CHRM5 CHRNA5 CHST1 CIAO3 CIB1 CIRBP CIT CKAP2 CKB CLCA4 CLDN12 CLDND1 CLN6 CLSTN3 CLTB CLUH CLUL1 CLVS1 CMTM5 CMYA5 CNDP1 CNGB3 CNN2 CNPY1 CNTN1 CNTN2 CNTN3 CNTN6 CNTNAP3 CNTNAP4 CNTNAP5 COL10A1 COL11A1 COL18A1 COL27A1 COL4A5 COL6A1 COL9A1 COL9A3 COLEC12 COLGALT1 CORIN CORO2B COX5B CPB1 CPE CPHXL CPLX1 CPLX2 CPNE5 CPS1 CPXM2 CR1 CR1L CRB2 CRELD2 CRH CRIP2 CRISPLD2 CRYM CSF1 CSGALNACT1 CSMD1 CSMD3 CSPG4 CSRNP3 CSRP1 CSRP2 CTNNA2 CTXN1 CTXND1 CX3CL1 CXCR4 CXXC1 CYP39A1 CYP51A1 DAAM2 DACH1 DAPK1 DBN1 DCLK1 DDAH2 DDIT4 DDN DDR2 DDT DDX11 DDX39B DDX49 DEPDC1B DHCR24 DIAPH2 DIRAS1 DIRAS2 DISP1 DKK3 DLG4 DLGAP1 DLGAP2 DMAP1 DMTN DNAH10 DNAJA1 DNAJA4 DNAJB1 DNAJB2 DNAJB4 DNAJB5 DNM1 DNPH1 DOCK2 DPM2 DPM3 DPP10 DPP7 DPY19L2 DPYD DRC10 DRD1 DSCAM DUSP1 DUSP8 DYNLRB2 DZIP1 EBF1 ECT2L EDNRB EEF1A2 EFEMP1 EFHB EFHD1 EFHD2 EGFL7 EGR1 EGR3 EHBP1L1 EIF1AY EIF4A3 ELAPOR2 ELAVL2 ELAVL4 ELMOD1 ELOVL2 EMC6 EML1 ENC1 ENDOD1 ENO2 ENO4 ENOSF1 ENPP4 ENPP6 ENTPD6 ENTREP2 EPAS1 EPB41L4B EPHA10 EPHA3 EPHA4 EPHA6 EPHB2 EPHB6 ESR1 ETS2 ETV1 ETV4 ETV5 EVI2A EYA2 EYS FAM131C FAM13A FAM167A FAM171B FAM194C FAM227A FAM50A FAP FAR2 FARP1 FASTK FAT3 FBXL16 FBXO32 FBXO41 FBXW5 FERMT1 FERMT3 FGF14 FGFR2 FGFR3 FIBP FILIP1L FKBP1A FKBP4 FKBP5 FLNB FLRT2 FMN1 FMN2 FOS FOSL2 FOXP2 FREM2 FRMPD4 FRY FSIP2 FSTL5 FTCD FXR1 FXYD1 G0S2 GAA GABRA1 GABRA4 GABRA5 GABRB1 GABRB2 GABRD GABRG2 GABRG3 GAD2 GADD45B GALK1 GALNT13 GALNT17 GALNT18 GALNT6 GALR1 GAP43 GAS7 GATD3 GDPD5 GHR GIPC2 GJA1 GK5 GLDN GLRA2 GLRX GNAL GNB2 GNG3 GOLGA8B GOLIM4 GPAA1 GPC1 GPC5 GPC6 GPIHBP1 GPNMB GPR161 GPR17 GPR37 GPR6 GPR88 GPRIN3 GPS1 GPX4 GRAMD1C GREB1L GRIK1 GRIK2 GRIN2A GRM5 GRM7 GRN GSG1L GUCY1A2 GULP1 H1-2 H2AJ H2BC15 H3C6 H4C8 HAP1 HAPLN2 HBB HCN2 HECW1 HELB HELLS HEPH HFE HFM1 HIBCH HID1 HIF3A HLA-DMA HLA-DRA HMGA1 HMGB1 HOPX HPCAL4 HS6ST3 HSP90AA1 HSPA1A HSPA1B HSPA4 HSPA4L HSPA5 HSPA6 HSPA8 HSPB1 HSPD1 HSPE1 HSPE1-MOB4 HSPH1 HTR2B HTR2C HTR4 HUNK HYOU1 ICA1 IFI27 IFI44 IGFBP5 IGFBP7 IL12RB2 IL13RA1 IL17RB IL27 IL7 INA INF2 INSYN2A INTS1 IQCN ITGA11 ITGA2 ITGA4 ITGA8 ITGA9 ITGAV ITM2A ITM2C ITPR1 ITPRIP IZUMO4 JADE3 JAKMIP3 JCAD JDP2 JOSD2 JPH3 JPH4 JPT2 JUNB KANSL1L KAT2A KCNAB2 KCNC2 KCND2 KCNF1 KCNJ6 KCNK13 KCNMA1 KCNQ2 KCNQ5 KCNT2 KCTD12 KCTD17 KDM5D KDR KHDRBS3 KIAA0930 KIAA1217 KIAA1549L KIF25 KIF26B KIF5A KIFC2 KLF16 KLHL1 KLHL13 KLHL14 KLRC4-KLRK1 KLRD1 KREMEN1 L1CAM LAMA2 LAMP5 LAPTM5 LDB3 LDHA LDHB LDLR LEKR1 LEPR LGALS1 LGI1 LGI2 LGI3 LGR4 LGR5 LHFPL2 LHFPL3 LIN7A LINGO1 LINGO2 LIPA LMAN2 LMO3 LMTK1 LNX1 LONRF2 LPL LRFN5 LRP1 LRP2 LRP4 LRPAP1 LRRK2 LRRN1 LRRTM1 LSM7 LURAP1L LUZP2 LVRN LY6H LYSMD2 MACROH2A2 MADCAM1 MAF1 MAFF MAG MAGEE1 MAGI3 MAL MAMDC2 MAN1A1 MAN2C1 MAP1LC3A MAP1S MAP2 MAP2K2 MAP2K4 MAP2K7 MAP3K5 MAP7D1 MAPK8IP1 MAPK8IP2 MARCKS MARCKSL1 MAT2A MBP MCAM MCF2L MDFI MDGA2 ME2 MEP1B MERTK MET MGLL MGST1 MICAL2 MICOS13 MKNK2 MLLT11 MLST8 MMD MME MMP16 MND1 MNS1 MPG MPPED1 MPPED2 MPZ MRPL30 MRPL52 MRPL55 MRPL57 MRPS12 MRPS6 MT-ATP8 MT-ND3 MT-ND4L MT1G MT1M MT1X MT2A MT3 MTLN MTSS2 MTUS1 MYBBP1A MYG1 MYH10 MYL11 MYLK MYO5B MYO7A MYRF MYRFL MYRIP MYT1L NAA16 NAA38 NAGPA NALF1 NAP1L2 NAP1L5 NBL1 NBPF3 NCALD NCEH1 NCS1 NDRG4 NDST4 NDUFA11 NDUFB7 NDUFC1 NDUFC2 NDUFS7 NDUFS8 NDUFV1 NEBL NECAB1 NECAP1 NECTIN3 NEFH NEFL NEFM NELL2 NES NEU4 NEUROD6 NGEF NGF NGFR NHERF2 NHSL1 NICOL1 NIPAL2 NKAIN4 NKX6-2 NLGN4Y NLRP1 NNAT NOL4 NOP10 NOTCH1 NOVA1 NOX4 NPEPL1 NPFFR1 NPHP1 NPIPA1 NPIPB15 NPIPB2 NPTX1 NPTX2 NPY NR4A1 NR4A2 NRG1 NRG3 NRGN NRIP3 NRN1 NRSN1 NRXN1 NSG1 NT5C3B NT5DC3 NT5E NTHL1 NTNG1 NTRK3 NUBP2 NUF2 NXPH1 OAF OGN OLFM1 OLFM3 OMD OMG ONECUT1 OR2L2 OR2L3 OR2L5 OR7C1 OSBPL3 OSBPL6 OSGIN1 OSMR OXTR P3H2 P4HA1 P4HA2 P4HTM PABPN1 PACSIN1 PALLD PALM PALM2AKAP2 PANK4 PAPPA PAPPA2 PARD3 PARD6B PARM1 PAX3 PAXX PCDH15 PCDH7 PCDHA1 PCDHB15 PCDHB4 PCP4 PCSK1N PCSK6 PDE11A PDE1A PDE1B PDE2A PDE4A PDE7B PDGFD PDGFRA PDIA2 PDP1 PDXK PDZD4 PDZRN4 PEG3 PEX39 PFKL PGAP1 PGCKA1 PGM2L1 PGM5 PGP PHF21B PHLDA1 PHLDB1 PHPT1 PHYHIP PI16 PIANP PID1 PIDD1 PIEZO2 PIGC PIGH PIM3 PIP4K2A PITPNC1 PIWIL2 PLAAT4 PLCB1 PLCB4 PLCH2 PLCL2 PLEKHG1 PLEKHG4B PLEKHH2 PLK2 PLPP4 PLPPR2 PLPPR4 PLPPR5 PLS1 PM20D1 PMEPA1 PMP22 PMPCA PNLDC1 PNMA1 POLR2J POLR2L PPM1K PPP1R14A PPP1R1B PPP1R36 PRDM6 PRELID2 PRICKLE2 PRKAR1B PRKCG PRKCSH PRKD1 PRKG1 PRKG2 PRKX PRMT1 PRRT1 PRRX1 PRSS48 PTGDS PTGES3 PTMA PTMS PTPDC1 PTPN14 PTPN5 PTPRG PTPRN PTPRZ1 PWWP3B PZP QTRT1 RAB26 RAB27A RAB31 RAB39A RAB3A RAB3B RAB6C RAB7B RABAC1 RAD50 RAD54L RAI2 RALYL RAMP1 RAP1GAP RAP1GAP2 RAPGEF4 RAPGEF5 RAPH1 RARA RARB RASD1 RASD2 RASGEF1C RASGRF1 RASGRF2 RASGRP1 RBM43 RBP2 RCC1 REEP2 RELN RERG RETREG1 RGPD2 RGS11 RGS14 RGS4 RGS9 RHBDD3 RHOT2 RIMS2 RIMS3 RIPOR3 RIT2 RNASE1 RNF112 RNF126 RNF150 RNF152 RNF212 RNF6 RNH1 ROBO2 ROGDI ROMO1 RORA RPL18 RPL18A RPL22 RPL28 RPLP2 RPS10 RPS15 RPS19BP1 RPS4X RPS4Y1 RPS6KA3 RPS6KA6 RPS6KB2 RTL8A RUFY4 RWDD2A RYR2 RYR3 S100A13 S100A6 SALL3 SAMD1 SAMHD1 SAMTOR SAP25 SAPCD2 SAT1 SCCPDH SCG2 SCG3 SCN1A SCN1B SCN2A SCN3A SCN3B SCN4B SCN9A SCNN1D SCYL1 SDF2L1 SDK2 SEC14L5 SEC14L6 SEL1L3 SELENOH SELENOM SEMA3B SEMA3D SEMA3E SEMA4B SEMA5B SEMA6B SERPINB9 SERPINE2 SERPINE3 SERPINH1 SESN3 SEZ6 SEZ6L SEZ6L2 SFRP1 SGO1 SH2D6 SH3BGR SH3BGRL3 SH3GL2 SH3RF3 SH3TC2 SHISA2 SHOC1 SHROOM1 SIPA1 SIRT7 SIX3 SIX4 SLC12A5 SLC16A1 SLC16A10 SLC17A7 SLC1A2 SLC24A3 SLC24A5 SLC25A18 SLC25A22 SLC25A29 SLC25A39 SLC25A48 SLC26A3 SLC27A6 SLC29A3 SLC30A10 SLC35D4 SLC35F3 SLC38A1 SLC3A1 SLC3A2 SLC44A5 SLC4A10 SLC52A2 SLC5A11 SLC6A12 SLC6A6 SLC6A9 SLC75A1 SLC7A11 SLC7A14 SLC8A1 SLC8A2 SLC9A7 SLFN5 SLIT3 SLITRK4 SMAD9 SMARCE1 SMPD3 SNAP25 SNCB SNCG SNN SNPH SNTG1 SNX10 SNX19 SNX29 SNX31 SORBS1 SORBS2 SORCS1 SORCS2 SORCS3 SORL1 SOX5 SPACDR SPARCL1 SPATA22 SPDYE1 SPDYE2 SPINK9 SPINT2 SPMIP2 SPOCK2 SPON1 SPPL2B SPRED3 SPRY2 SPTAN1 SRCIN1 SRGAP3 SRM SRPRB SRRM3 SSBP4 SST ST13 ST3GAL1 ST3GAL6 ST6GAL1 ST6GALNAC5 ST8SIA5 STAG3 STAMBPL1 STEAP1B STIP1 STK31 STK32A STK32B STMN1 STMN2 STMN3 STRIP2 STX1A STX1B STXBP5L SUGT1 SULT4A1 SUMO3 SVEP1 SVOP SYBU SYCP3 SYN1 SYN3 SYNDIG1L SYNGAP1 SYNGR3 SYNPO2L SYNPR SYP SYT1 SYT13 SYT17 SYT4 SYT5 SYTL5 TAC1 TACC1 TACR3 TAF7 TAGLN3 TARS1 TBC1D12 TCEA3 TCEAL1 TCEAL2 TCEAL8 TEDC1 TENM1 TENM2 TENT4B TESC THRB THY1 TIMM13 TIMM17A TINCR TLE3 TMEM125 TMEM130 TMEM132A TMEM132D TMEM144 TMEM150C TMEM151A TMEM158 TMEM196 TMEM250 TMEM35A TMEM43 TMEM47 TMEM59L TMEM63A TMIGD3 TMPRSS5 TMSB10 TMSB4Y TNK2 TOX TOX3 TPBG TRAF7 TREH TRIM26 TRIM36 TRIM61 TRMT61A TRO TRPM1 TSBP1 TSC22D1 TSHR TSHZ1 TSHZ3 TSPAN11 TSPAN13 TSPAN17 TSPAN18 TSPAN7 TSPAN8 TSPO TSPOAP1 TSPYL2 TSSC4 TTC6 TTC9B TTN TUB TUBA4A TUBB2A TUBB2B TUBB4A TUSC3 TXN TXNIP UBE2B UBE2QL1 UBE2S UCHL1 UGCG UHRF1 ULK3 UNC13A UNC13C UNC5C UNC80 UQCC3 UQCR11 USH1C USP11 USP9Y UST UTY VAMP1 VARS1 VCAN VEGFA VIM VSNL1 VSTM2L VWA1 WDR83 WDR83OS WIF1 WIPF3 XKR9 XRRA1 XXYLT1 XYLT1 XYLT2 YWHAH ZBTB24 ZDHHC9 ZFP36 ZFY ZIC4 ZMYM3 ZNF232 ZNF385B ZNF423 ZNF446 ZNF516 ZNF630 ZNF652 ZNF804A ZNF83 ZP3

Column: 40478_2024_1871_MOESM4_ESM.xlsx-Table_S5-gene
Genes (1898): AARS1 ABCA10 ABCA2 ABCA5 ABCA8 ABCB8 ABCC4 ABCC5 ABCG1 ABHD3 ABTB1 ABTB3 ACAT2 ACER2 ACOT2 ACOT7 ACP5 ACP7 ACSBG2 ACTB ACTN2 ACTR3C ACTRT3 ADAM19 ADAM21 ADAMTS19 ADAMTS3 ADAMTS5 ADAMTSL1 ADAMTSL3 ADARB2 ADCY7 ADCY8 ADD2 ADGB ADGRB2 ADGRG1 ADGRG2 ADGRL2 ADGRV1 ADIRF ADRA1B ADRB1 AEBP1 AFAP1L1 AFF2 AGBL3 AGPAT4 AHSA1 AIMP2 AK5 AKAIN1 AKAP12 AKT1 ALDH1L1 ALDH1L2 ALDOA ALDOC ALKBH2 AMER2 AMIGO2 AMMECR1 AMMECR1L ANAPC5 ANGPT1 ANGPTL1 ANGPTL4 ANK1 ANK3 ANKRD13D ANKRD2 ANKRD9 ANLN ANO3 ANO4 ANXA1 ANXA2 AP1S2 AP2M1 AP2S1 APBB2 APEH APLP1 APOC1 APOD APOL2 APOLD1 AQP7 AR ARFGAP1 ARG2 ARHGAP10 ARHGAP24 ARHGAP6 ARHGDIG ARID3A ARL10 ARL14EP ARL15 ARL17B ARL2BP ARL4C ARL5A ARL6IP4 ARMC3 ARPC5L ARPP19 ARRB1 ARRDC1 ARRDC4 ASB6 ASCL1 ASIC2 ASNS ASPHD1 ASPN ASPNAT ATAD3B ATAT1 ATCAY ATOSB ATP13A1 ATP13A5 ATP1B1 ATP2B3 ATP2C1 ATP2C2 ATP5IF1 ATP5MC1 ATP5MC3 ATP5MF ATP5MJ ATP5PO ATP6AP1 ATP6V0E2 ATP6V1E1 ATP6V1G1 ATP8B4 ATPSCKMT ATRNL1 AVIL AZI2 B2M B3GAT2 B3GAT3 B4GAT1 BACE2 BAG3 BANF1 BANP BASP1 BBLN BCAP31 BCAS1 BCAS4 BCL2L11 BCO2 BDH2 BDNF BEAN1 BEND3 BEX1 BEX2 BEX3 BEX4 BEX5 BGN BICDL1 BID BIN1 BLCAP BLM BLTP3A BMPER BOK BORCS8-MEF2B BPHL BSG BTC BTG2 BUD31 C10orf90 C11orf68 C12orf57 C17orf78 C18orf32 C1QL1 C1QTNF7 C1orf185 C1orf198 C1orf216 C1orf87 C6orf118 C6orf120 C7orf57 C8orf34 CA11 CA13 CA3 CA4 CA8 CABCOCO1 CACNA1A CACNA2D2 CACNB2 CACNG2 CACNG3 CACNG8 CACYBP CADM3 CADPS2 CALHM1 CALM3 CALN1 CAMK1 CAMK2A CAMK2N1 CAMKK1 CAMKK2 CAMKV CAMLG CAMTA2 CAP2 CAPS CAPSL CARMIL3 CARNS1 CARS1 CASP4 CASTOR2 CAVIN1 CBFA2T3 CBX6 CCDC112 CCDC117 CCDC142 CCDC163 CCDC175 CCDC18 CCDC184 CCDC192 CCDC200 CCDC81 CCDC85A CCDC9B CCK CCKBR CCM2L CCND2 CCNDBP1 CCNE2 CCNG1 CCNJL CCT2 CCT3 CCT4 CCT5 CCT6A CCT7 CCT8 CD200 CD22 CD24 CD300LF CD59 CD63 CD74 CDCA7L CDH12 CDH15 CDH18 CDH22 CDH23 CDH6 CDH7 CDH9 CDK18 CDK5R1 CDK5R2 CDON CEBPG CEBPZ CELSR2 CEMIP CEND1 CENPP CENPX CEP15 CERCAM CERKL CERS1 CETN2 CFAP107 CFAP126 CFAP157 CFAP161 CFAP20DC CFAP276 CFAP299 CFAP43 CFAP44 CFAP45 CFAP47 CFAP52 CFAP54 CFAP61 CFAP73 CFAP92 CFAP97D2 CGAS CGNL1 CHAC1 CHAC2 CHCHD1 CHGB CHI3L1 CHMP1A CHMP2A CHMP6 CHORDC1 CHP1 CHPF CHRM3 CHRNA5 CHST8 CHST9 CIMAP3 CIP2A CIRBP CIT CKB CKMT1A CKMT2 CKS2 CLCN5 CLDN12 CLEC2D CLGN CLIC1 CLK1 CLMP CLPTM1 CLSTN2 CMTM2 CMTM7 CMYA5 CNDP1 CNGB3 CNNM1 CNOT3 CNP CNR1 CNTN2 CNTN3 CNTN4 CNTN5 CNTN6 CNTNAP1 CNTNAP2 COBL COBLL1 COG8 COL11A2 COL13A1 COL16A1 COL1A1 COL21A1 COL24A1 COL4A6 COMMD2 COPS5 COPS9 CORO2A COX4I1 COX5B COX6B1 COX7A1 COX7C COXFA4 CP CPAMD8 CPED1 CPLX2 CPLX3 CPNE2 CPOX CRAMP1 CREB5 CREG2 CRIP2 CRISPLD1 CRLF1 CRYAB CRYM CRYZ CSMD1 CSMD3 CSRNP1 CSRNP2 CSRP2 CSTF2 CTDSP1 CTNNA3 CTSA CTSH CUEDC1 CUTA CWF19L2 CXCL13 CXXC5 CYB5R1 CYBC1 CYP39A1 CYP4F3 D2HGDH DAB2 DACH1 DAP DAW1 DBI DBNL DCAF1 DCAF8 DCC DCHS2 DCTN3 DCUN1D5 DDIT3 DDIT4L DDR2 DDRGK1 DDX20 DDX27 DDX39B DDX3Y DEGS2 DGKB DHCR24 DHRS7 DHX34 DIO2 DIRAS1 DIRAS2 DLC1 DLEC1 DLEU7 DLGAP1 DLGAP2 DLGAP3 DMAP1 DMC1 DMKN DMTN DNA2 DNAH11 DNAH6 DNAH9 DNAI1 DNAI3 DNAJA1 DNAJA4 DNAJB1 DNAJB4 DNAJB5 DNAJB6 DNAJC6 DNER DNM1 DNTTIP2 DOCK10 DPP10 DPP6 DPP7 DPYD DPYSL5 DRAP1 DRC1 DRC3 DRC4 DSCAML1 DSG2 DSTN DTHD1 DUSP1 DUSP26 DUSP5 DYNC2I2 DYNLL1 DYNLL2 DYNLT5 ECM2 ECT2 ECT2L EDDM13 EDF1 EDIL3 EEF1A1 EEF1A2 EEF1B2 EEF2 EFEMP2 EFHB EFNA1 EGF EGR1 EID1 EIF1 EIF1AY EIF2B5 EIF3G EIF4A1 EIF4A2 EIF4EBP1 ELAPOR2 ELAVL2 ELAVL3 ELK4 ELMO1 ELOB ELOVL1 ELOVL5 ELOVL7 EMC8 EME2 EMP1 EMP3 ENC1 ENDOG ENDOV ENHO ENO2 ENO4 ENOSF1 ENPP2 ENPP3 EPB41 EPB41L3 EPCIP EPHA2 EPHA5 EPHA7 EPHB3 EPHB6 ERAL1 ERC2 ERGIC3 ERICH3 ERP29 ESR2 ETFB ETV5 EVC2 EXPH5 EYS EZH2 F2R FA2H FAAP100 FABP5 FADS3 FAM107A FAM107B FAM114A2 FAM117B FAM120AOS FAM131A FAM151A FAM153A FAM181B FAM184B FAM194C FAM217A FAM222A FAM234A FAM81B FANCA FANCI FAS FASN FAT2 FAU FBXL16 FBXL2 FBXO17 FBXO41 FBXO5 FERMT3 FGF12 FGF9 FHAD1 FHIP1A FHOD3 FIBP FILIP1 FIS1 FJX1 FKBP2 FKBP4 FKBP5 FKBP8 FLRT3 FLT1 FLT3 FMN1 FMNL1 FNDC5 FNIP1 FOS FOXJ1 FOXO4 FREM2 FRMD4A FRMD4B FRMPD2 FSTL3 FTCDNL1 FTL FUT2 FXR1 FZD10 FZD2 G0S2 G2E3 G6PC3 GAA GABARAPL1 GABBR2 GABRA4 GABRB2 GABRG2 GAD1 GAD2 GADD45B GALNT13 GALNT16 GALNT3 GALNT5 GALNT8 GAP43 GAPDH GAR1 GARNL3 GAS7 GATM GBP1 GCAT GCLM GCNA GDPD5 GFAP GFPT2 GFRA1 GGH GGT5 GHITM GLDN GLI1 GLIS1 GLT1D1 GMNC GMPR GMPR2 GNAI1 GNB2 GNB5 GNG5 GOLGA6L10 GOLGA8B GPBP1 GPC1 GPC5 GPC6 GPHRA GPHRB GPN1 GPN3 GPNMB GPR137 GPR156 GPR171 GPR37 GPR37L1 GPR39 GPR87 GPRASP2 GPRIN3 GPS1 GPSM1 GPT GRB10 GRID2 GRIN1 GRIN2A GRIN3A GRINA GRM3 GRM4 GRM7 GRM8 GSKIP GSTM5 GSTP1 GTF2A2 GTF3A GUCA1B GUCY1A1 GUK1 H1-2 H2BC5 HAP1 HARS2 HBB HCFC1R1 HCN1 HDDC2 HDHD2 HDHD3 HECW1 HECW2 HERPUD1 HES1 HES5 HES6 HGF HHIP HIBCH HIF3A HINT1 HLA-A HLA-DMA HLA-DPA1 HLA-DRA HMGB1 HMGB2 HNRNPAB HOATZ HPCAL4 HPF1 HS3ST3A1 HS3ST5 HS6ST2 HSBP1 HSD11B1 HSD17B13 HSF4 HSP90AA1 HSP90AB1 HSP90B1 HSPA1A HSPA1B HSPA1L HSPA4 HSPA4L HSPA5 HSPA6 HSPA8 HSPA9 HSPB1 HSPB8 HSPD1 HSPE1 HSPE1-MOB4 HSPH1 HTR1E HTR2B HUNK HYDIN HYI IARS1 IBA57 ICA1 IDH3B IDS IDUA IER2 IER5 IFIT1 IFIT5 IFITM3 IFRD1 IFT56 IGDCC3 IGFL4 IGFN1 IGSF21 IGSF9B IL16 IL17RB IL1RAPL1 IL27 IL6R IL6ST ILDR2 INA INCENP INHBB INO80E INTS1 INTS11 IP6K1 IQCM IQSEC3 IRS1 ITGA2 ITGA2B ITIH5 ITPRID1 IZUMO4 JAM3 JDP2 JMJD6 JMJD8 JUNB JUND KCNAB1 KCNE4 KCNG1 KCNH1 KCNH8 KCNJ3 KCNJ9 KCNK1 KCNK10 KCNK12 KCNK9 KCNMB4 KCNQ5 KCNT2 KCP KCTD17 KDELR1 KDM5D KHDRBS2 KIAA0513 KIAA0930 KIAA1217 KIAA1549 KIAA2012 KIF1C KIF20B KIF26B KIF5A KIF6 KIFC2 KIRREL3 KIT KITLG KLF11 KLF6 KLF9 KLHL2 KLHL25 KLKB1 KNTC1 KXD1 KY L3MBTL3 LAMA2 LAMB4 LAMTOR2 LANCL1 LARP7 LARS1 LCA5L LDHA LDHAL6A LDHD LDLR LEKR1 LEMD1 LEO1 LGALS1 LGI3 LGR6 LHX1 LIN7A LIN7B LINGO1 LIPA LMBR1L LMNB2 LMNTD1 LMTK1 LONRF1 LPAR1 LPGAT1 LRFN1 LRGUK LRIF1 LRMDA LRP11 LRRC3B LRRC4 LRRC47 LRRC7 LRRC9 LRRIQ1 LRRK1 LRRN1 LRTM1 LSM11 LTBP4 LTV1 LYAR LYPD1 LYSMD2 LZTS2 MAB21L1 MAEL MAG MAK MAN1C1 MAN2A1 MANEA MAP1A MAP1B MAP2K2 MAP2K7 MAP3K11 MAP3K19 MAPK11 MAPK13 MAPK15 MAPK8IP1 MAPK8IP2 MARCKSL1 MASP1 MAST3 MATN2 MBD3 MBNL2 MBP MCF2L2 MCRIP1 MCRIP2 MDGA1 MDGA2 MDH1 MDH2 MED22 MED8 MEIS2 MEST MET METRN METTL21A METTL24 METTL26 METTL2A MFGE8 MFSD6 MGAM MGAT5B MIB1 MICAL1 MICOS10-NBL1 MICOS13 MIDN MKNK2 MKX MLF1 MLF2 MLIP MLLT11 MLST8 MLXIPL MMP16 MMP24 MMP28 MMRN1 MOB1B MOB4 MOBP MORC4 MPG MPHOSPH6 MPP7 MRFAP1 MRPL13 MRPL18 MRPL2 MRPL20 MRPL22 MRPL30 MRPL36 MRPL46 MRPL51 MRPL55 MRPL9 MRPS6 MSR1 MSS51 MSX1 MSX2 MT-CO1 MT-CO2 MT-CO3 MT-ND1 MT1F MT1G MT1H MTHFD2 MTHFS MTHFSD MTLN MTMR7 MTUS2 MUC6 MX1 MXD1 MYG1 MYL12B MYL6B MYO16 MYO1D MYO3A MYO5C MYO7A MYOT MYRF MYRIP MYT1 N4BP2 NAA11 NAA16 NACA NACAD NADK NAGLU NAP1L2 NAP1L3 NAP1L5 NAPB NARS1 NBPF20 NCALD NCAPD3 NCAPG2 NDNF NDRG1 NDRG4 NDUFA11 NDUFA3 NDUFB10 NDUFB11 NDUFB2 NDUFB7 NDUFB8 NDUFB9 NDUFC2 NDUFC2-KCTD14 NDUFS3 NDUFS5 NDUFS7 NDUFV1 NEB NECAB1 NEDD1 NEFL NEFM NEIL2 NEK5 NELFB NELL2 NES NETO2 NEUROG2 NFATC4 NFE2L1 NFE2L3 NFKBIA NFKBID NHP2 NIBAN1 NKAIN1 NKAIN4 NKRF NLGN1 NLGN4Y NME3 NMNAT2 NOC2L NOL7 NOP10 NOP56 NOP58 NOS1AP NPDC1 NPEPL1 NPTXR NQO1 NR4A1 NR4A2 NR4A3 NRBF2 NRGN NRN1 NRP1 NRP2 NRSN1 NSA2 NSF NSG1 NSUN7 NT5C3B NTN4 NTNG1 NUAK1 NUDC NUDCD1 NUDT13 NUDT4 NUDT9 NUP35 NUPR1 NUTF2 NYAP2 OAF OARD1 OAZ1 OBSCN OCLN ODAD3 OLFM1 OPALIN OSBPL10 OSBPL1A OSBPL3 OST4 OTUD3 OTX2 OVOL2 P2RX7 P2RY12 P3H2 P4HA2 PACRG PACSIN1 PAFAH1B3 PAK3 PALLD PALM2AKAP2 PAPOLA PAPPA PARD6G PBX3 PCDH15 PCDH18 PCK2 PCLO PCP4 PCSK2 PCSK9 PCTP PCYT2 PDCD11 PDE10A PDE1C PDE3A PDIA4 PDK2 PDK4 PER1 PEX5L PFDN2 PFDN5 PFKL PGAP4 PGCKA1 PGK1 PGM2L1 PGP PGR PGRMC1 PHF13 PHF7 PHGDH PHPT1 PHYHD1 PHYHIP PI16 PI4K2A PIANP PIF1 PIGQ PIK3C2G PIP4K2A PIP5K1C PITHD1 PKP4 PLA2G4A PLA2R1 PLCL1 PLD1 PLD5 PLEKHA5 PLEKHG4B PLEKHG5 PLEKHH1 PLIN5 PLOD1 PLOD3 PLP1 PLPPR1 PLPPR2 PLPPR4 PM20D1 PML PMP2 PMPCA PMVK PNLDC1 PNMA1 PNPT1 POLG2 POLN POLR2I POLR2J POLR2K POLR2L POLR3G POLR3GL POLR3H POU6F2 PPARG PPARGC1A PPARGC1B PPFIA4 PPFIBP1 PPID PPIL6 PPM1E PPP1CA PPP1R14C PPP1R15A PPP1R16A PPP1R16B PPP1R1B PPP1R1C PPP1R3D PPP1R3E PRCD PRDX1 PRDX5 PRKAR1B PRKCB PRKCG PRKCQ PRKCZ PRKG1 PRLR PRMT5 PRMT8 PROCR PRPF38B PRR3 PRRT1 PRUNE2 PSAT1 PSD PSMA7 PSMB3 PSMB4 PSMB6 PSMC3 PSMC5 PSMD3 PSMD8 PTCH2 PTCHD1 PTGDS PTGES3 PTGR1 PTH1R PTMA PTMS PTPRB PTPRD PTPRE PTPRQ PUS10 PUS3 PXK PZP QRICH1 QTRT1 RAB11B RAB23 RAB26 RAB34 RAB37 RAB39A RAB3A RAB3C RAB5B RADIL RALYL RANGAP1 RAP1GAP RAP2A RAP2C RAPGEF4 RAPGEF5 RAPGEFL1 RASGEF1C RASGRF2 RASL10A RASSF9 RBFOX3 RBIS RBM4 RBMX2 RBP2 RBX1 RCAN2 RDH13 RECQL5 REDIC1 REEP1 REEP2 RELN REPS2 RET RFTN1 RFX1 RGCC RGL3 RGMB RGS11 RGS2 RGS4 RGS7BP RHBDL2 RHBDL3 RHD RHOB RHOT2 RIMS1 RIPOR3 RMND5A RNASE1 RNF114 RNF135 RNF144B RNF169 RNF175 RNF182 RNF187 RNF212 RNF220 RNF24 RNF6 RNFT2 ROBO2 ROBO3 RPGR RPH3A RPIA RPL10 RPL10A RPL11 RPL12 RPL13 RPL13A RPL14 RPL18 RPL18A RPL19 RPL21 RPL22 RPL23 RPL23A RPL24 RPL26 RPL27A RPL28 RPL29 RPL3 RPL31 RPL32 RPL34 RPL35 RPL35A RPL36 RPL36AL RPL37A RPL38 RPL4 RPL41 RPL5 RPL6 RPL7 RPL7A RPL8 RPL9 RPLP1 RPLP2 RPS10 RPS11 RPS12 RPS14 RPS15 RPS15A RPS16 RPS18 RPS19 RPS20 RPS23 RPS24 RPS25 RPS27 RPS27A RPS28 RPS3A RPS4X RPS5 RPS6 RPS6KA1 RPS6KA6 RPS7 RPS8 RPS9 RPSA RRAGA RRAGD RRH RSL24D1 RSPH1 RTN1 RUNDC3A RUVBL2 RXRG RYR2 S100A13 S100B S1PR3 SAAL1 SALL3 SAMTOR SAT1 SAT2 SATL1 SAXO1 SCART1 SCD SCG5 SCN1A SCN2A SCN2B SCN3B SCPEP1 SCUBE3 SDC4 SEC14L5 SEC61A1 SEC61G SEL1L3 SELENOP SELENOW SEMA3D SEMA4A SEMA5A SEMA7A SERINC1 SERINC5 SERPINH1 SESN2 SESN3 SET SETD1B SEZ6L SEZ6L2 SFR1 SFRP2 SFRP4 SFTPD SGCZ SGK1 SH3BGR SH3BP2 SH3GL3 SH3PXD2A SH3TC2 SHANK3 SHC3 SHISA4 SHISA6 SHISA8 SHMT1 SHMT2 SHTN1 SIX4 SKI SKIC8 SLAIN1 SLBP SLC12A2 SLC12A5 SLC16A1 SLC17A5 SLC17A7 SLC22A3 SLC24A2 SLC24A4 SLC24A5 SLC25A11 SLC25A22 SLC25A24 SLC25A34 SLC25A39 SLC25A4 SLC26A3 SLC26A8 SLC27A3 SLC28A2 SLC2A1 SLC2A13 SLC2A4 SLC2A4RG SLC30A8 SLC35A4 SLC35B1 SLC35B2 SLC35D4 SLC38A1 SLC39A12 SLC39A14 SLC43A2 SLC47A2 SLC4A10 SLC4A1AP SLC4A3 SLC5A11 SLC6A15 SLC6A17 SLC6A9 SLC7A1 SLC7A11 SLC7A5 SLC8A1 SLC8A2 SLC8A3 SLC9A5 SLC9A6 SLCO1A2 SLCO3A1 SLIT1 SLU7 SMAD1 SMAD5 SMAD9 SMIM20 SMPD3 SNAP25 SNCA SNCB SNCG SNED1 SNORC SNRNP27 SNRPC SNTG2 SNX10 SNX3 SNX31 SOD1 SOS1 SOX11 SOX12 SOX8 SP100 SPAG17 SPAG6 SPATA17 SPATA20 SPATA6L SPCS1 SPDYE1 SPESP1 SPHK2 SPINDOC SPOCK3 SPP1 SPPL2B SPRED1 SPRYD7 SPSB3 SPTB SPX SQLE SQOR SRA1 SRGAP2 SRGAP2B SRRM3 SRRM4 SRSF2 SRSF3 SSB SSR4 ST13 ST18 ST6GAL1 ST6GALNAC3 ST6GALNAC5 ST8SIA3 ST8SIA5 STAC STAMBPL1 STAP2 STARD4 STAT5A STEAP2 STIP1 STMN1 STMN2 STMN4 STN1 STON1-GTF2A1L STPG1 STUB1 STX1A STX1B STXBP1 STXBP5L SUB1 SUGT1 SULF1 SULT1A1 SULT1C4 SULT4A1 SUMO2 SUN2 SURF1 SUSD4 SV2A SV2B SVOP SYCE1 SYN1 SYNGR3 SYNJ2 SYNM SYNPO2L SYNPR SYP SYT1 SYT12 SYT4 SYT7 SYTL2 SYTL4 TAC1 TACC2 TAF13 TAF1A TAF6 TAF7 TAGLN TAGLN2 TAGLN3 TARS1 TBC1D31 TBKBP1 TCEA3 TCEAL2 TCEAL9 TCP1 TCTN2 TDRD6 TENT4B TESC TEX264 TEX9 TF TFCP2L1 TFIP11 TFR2 THAP1 THAP2 THOP1 THSD1 THSD4 THY1 TIMM10 TIMM17B TIMM21 TIMM44 TIMP2 TKT TLCD3B TLN1 TM7SF2 TMA16 TMA7 TMBIM1 TMC1 TMC7 TMEFF2 TMEM100 TMEM123 TMEM129 TMEM130 TMEM132C TMEM134 TMEM144 TMEM14A TMEM151B TMEM165 TMEM205 TMEM229B TMEM243 TMEM255A TMEM258 TMEM266 TMEM51 TMEM59L TMEM74 TMEM79 TMF1 TMIE TMSB10 TMSB4X TNFAIP6 TNFRSF19 TNK2 TNNT1 TOGARAM2 TOLLIP TOMM40 TP53I11 TP73 TPD52 TPD52L1 TPI1 TPPP TPPP3 TPRG1L TRAF2 TRAF4 TRAF7 TRAM2 TRANK1 TRAPPC2L TRDN TREX2 TRIB1 TRIB2 TRIB3 TRIM26 TRIM36 TRIM4 TRIM47 TRIM5 TRMT2A TRMT6 TRPC6 TSEN15 TSHZ1 TSHZ2 TSPAN15 TSPAN18 TSPYL1 TSPYL2 TST TTC12 TTC9B TTI1 TTLL7 TTN TUBA1A TUBA1B TUBA1C TUBA4A TUBB TUBB2A TUBB2B TUBB4A TUBB4B TUBGCP6 TXLNB TXN TXN2 TXNDC9 UBA52 UBB UBC UBE2A UBE2D1 UBE2M UBE2V1 UBFD1 UBL5 UBQLN1 UBXN6 UCHL1 UGDH UGT8 UNC13D UNC50 UNC5B UNC5D UQCR10 UQCR11 UQCRFS1 UQCRQ UROD USE1 USH1C USHBP1 USP1 USP11 USP31 USP9Y USPL1 UTP23 UTY VCAN VDAC2 VEGFA VEGFC VIM VIPR2 VLDLR VPS28 VSNL1 VSTM2A VSTM2B VSTM2L VWA5B1 VXN WASF1 WDR4 WDR45 WDR74 WDR81 WDR83 WFS1 WHRN WIF1 WNT5B WNT7B WSCD2 XKR7 XPO1 XPOT XPR1 YAE1 YARS1 YBEY YWHAB YWHAG YWHAH YWHAZ ZBBX ZBTB48 ZC3H15 ZDHHC5 ZDHHC9 ZFAND2A ZFHX4 ZFP36 ZFP36L1 ZFP36L2 ZFY ZIC1 ZIC4 ZMYND10 ZNF124 ZNF208 ZNF229 ZNF316 ZNF33B ZNF347 ZNF428 ZNF441 ZNF516 ZNF536 ZNF579 ZNF583 ZNF613 ZNF630 ZNF649 ZNF677 ZNF7 ZNF703 ZNF738 ZNF777 ZNF785 ZNF83 ZNF98 ZNG1E ZNG1F ZNHIT6 ZP2 ZSCAN1 ZSCAN21 ZSCAN31
